Gene lists read by software from the paper's tables and supplementary files (Rummagene). Names were converted to human gene symbols, whatever the organism studied; row order is not kept.

Genes (1261): SEMA4A PLAC8 EFCAB14 UCP2 CWC22 RAD21 RAPGEF1 ITGA4 CCDC167 SQSTM1 CGGBP1 PAICS PTMA APOD DYNC1H1 SMARCA2 PSMB7 RNF115 MAGEF1 SETX GYPC CELF2 CTSH SDHC ANXA2R P4HB TAGLN2 PTPN22 MYL12A CDC37 USP9X EEF1D HLA-DOB TUT7 TYROBP TMC6 RPL9 APOE HSP90AB1 SERPINF1 ASAH1 SYNE2 OSBPL8 DENND6B NKTR ZNF148 RALBP1 SH3KBP1 PPP1CC RNF130 DDT TMT1A GCHFR IQGAP2 TRMT112 CPSF2 YBX3 ACAP2 ITGB2 RASSF6 ATP5F1E NUP50 SKAP1 DHX36 DIAPH1 AP1S2 TMEM256 WIPF1 SRPRA GALNT1 MYL6 HLA-E MYCBP2 KAT6A YWHAB IRF2 PPBP HLA-DPA1 CCDC186 POU2AF1 UBE2J1 NKG7 MAN2A1 GTF2I RAB1B BLVRB SPTAN1 CD180 LACTB LTA4H YBX1 PRR13 MAFB CFAP97 TRAM1 MYBL2 DHRS7 GRB2 TNFRSF1B EIF6 RIPOR2 MAD1L1 HNRNPF PPP1R15A MAT2B CAPZA1 SMIM20 PFN1 NCOA3 RNF213 CD44 SMC3 GCSAM GPR174 ZNF207 BCL11B TC2N TRAPPC10 GDI2 KIF2A TMED9 CPNE5 EIF1AY RNF167 LAMTOR4 C6orf62 TAF3 TUBB PYHIN1 VDAC2 PPM1K NME1 NDUFV1 MRPL15 GCC2 ATF5 FBP1 RPL23A NAP1L1 SFT2D1 SEPTIN7 SCPEP1 FCGR3A RAC2 EIF3F C1QA CHCHD2 EOMES TMF1 ARHGEF3 CAPG CENPC C1orf162 CCNL1 PNRC1 USP34 ESD ATXN7L3B UBN1 ACTG2 GPR160 EPB41 GNPTAB ADAR EVL OS9 PRDM15 SKA2 CALM3 CHD6 WSB1 OAZ2 DAAM1 MCM5 RNH1 TRA2A TLN1 MRPS18B DUSP1 JCHAIN BCAP31 TLE5 ZBTB38 GSTP1 HLA-DQB1 GRINA DYNLRB1 GYG1 EEF2 IRF1 CFLAR CLIP1 ILF2 WDR77 HSP90B1 DDX5 RACK1 CD8A UBE2K GMFG PREX1 MRPL23 MRPL41 NDUFA11 CAPRIN1 MARCKSL1 LITAF H1-4 SPCS3 SNX29 AHCY CTSZ RPL13A DRAP1 MYG1 HLA-DQA2 KPNA4 VNN2 TUFM KCTD12 MS4A1 WAPL IL7R BCL2A1 RGS10 ITGB1 RPS12 ICE1 SH2B2 NDUFA1 KHDRBS1 BLK GLG1 RPL18A NSD1 MSN RPS6 ATP5ME XRCC6 FCRL5 CD69 ARID1A YPEL3 MRPS31 PRDX5 BRD2 ELL2 XPA TRAPPC2L RASGRP1 CCDC107 LASP1 TP53INP1 RESF1 SRSF9 HSPD1 NSA2 RAB8A DERL3 MLF2 LYN LST1 SMARCB1 DAPP1 TPR RNASET2 ARAP2 SPAG9 SRRM2 TAP1 MT-ND2 NCF2 DOK2 RPS13 CD74 ERBIN BLOC1S2 LCP1 UHMK1 SPG21 RBM33 PSIP1 ATP5MK FAM107B PSMB1 RECQL OGA ARF4 RPL18 UBE2E1 CIRSR HLA-DRA MYO1F EIF5 RAB30 EPS15 CLK1 TRAT1 CDC50A SMAP1 DTX1 DDX39A CLSTN1 HCST IER2 PLEKHO1 TFEB GPR65 CIAO2A DDX46 BIN1 GZMA ACP1 H1-10 HMGA1 IL32 TYMP MTMR14 DUSP2 RPS20 PPP4R3B NCF1 UBE4A DEK CHD8 RPL17 NDUFB5 LYZ DDOST MAP3K7CL DRAM2 HNRNPUL1 RWDD1 MSI2 ADA PPP1R12A F2R ISOC2 CCR10 IFT57 PDIA4 CRELD2 YTHDC1 ATXN1 RPL27A KDM5A CSNK2B TRAP1 RSBN1L SNRPE ADK FGFR1OP2 H2AC6 PECAM1 SRRM1 HCLS1 USP14 ACO2 AP3S1 S100A10 ANKRD12 WAS CLEC2B CTR9 LAMTOR5 EIF3L ARID4A CD3G NBN WASHC4 MRPL40 HNRNPA3 BASP1 XIAP APOBEC3G KLRG1 SELENOW TAF10 BIN2 NFATC2 LNPEP MT1X CHST12 CEP350 CCDC85B AKNA CD38 TRIM56 SDCBP STK10 RPS6KA3 FNBP1 NT5C3A TGFB1 CHCHD10 IK HSPA5 NAPSA ADD1 DNAJA2 NUCKS1 GBP5 MRPL37 ZAP70 SLC4A7 CORO1A SMNDC1 FOS AIF1 HLA-DMA SNX8 FCMR IGLL5 CD48 SRM DNMT1 GHITM PRRC2C NANS RPL10A PTPRA PGD LMAN2 FOXP1 RASGRP3 MAP2K2 TPI1 GZMM PBXIP1 CD3E RBL2 CD47 BTF3 NDUFV2 FTL EAPP XRCC5 GUK1 CD46 OSBPL10 ATP5IF1 EIF2S2 CRYBG1 SMARCA5 G3BP1 FSAF1 ATP5PB KLRB1 EBF1 OXA1L BBLN MGAT4A TMSB10 LDHB PAFAH1B1 USP7 CDCA7L XRN2 DR1 HLA-A NHP2 ARIH2 IRAG2 SYNRG PXK RPL37A RPL3 ROCK1 TMEM154 EEF1A1 NDFIP1 GPRIN3 DENND2D HUWE1 ASH1L ZMAT2 ITGB7 LPIN2 JTB CALM1 H2AZ1 ARPP19 DYNLL1 NFKBIZ BIRC6 ELF1 CD22 CISD3 ATP5F1B RTF2 SPATS2 TMEM147 RPN2 NDUFA9 ITGAE SHISA5 CPNE1 GRHPR GPR171 XPO6 TIMM13 COX5A PPP2R5C PRCP DAD1 CCDC88A PPIG PPP2R5A RNF125 RUBCNL EMP3 RUVBL2 DDX54 MRPS21 VPS36 GAPDH FCRL2 GIMAP4 CD14 SELL MESD PLBD1 TMEM87A IRF7 EEF1B2 GPBP1 CCT2 CD247 LAPTM4A ARHGAP25 PBRM1 OAZ1 PDCD4 ALOX5AP HMGN1 TPM2 WDR1 RPL7 IFITM3 RPL5 VIM MIER1 ELK3 TOMM22 SENP6 TRIP12 COTL1 FLOT1 CCL5 CREBBP LSM3 IGF2BP3 ARIH1 MED13 NFATC3 ATP5MF MPHOSPH8 DYNLT1 RC3H1 EAF2 RPSA MRPL24 STIM2 EIF3E ST14 CAPZB RPS27A PPDPF TAGAP B4GALT3 IL6ST PNOC SNX10 STK38 PDIA2 SSR3 AP2M1 NPM1 NIPBL SNX2 ARL6IP4 TAPBP ORAI2 STRAP MPHOSPH10 MIF UBE2Q1 SEC62 AFF3 MAN1A2 MXD4 RPL35 CD99 GPSM3 RBM23 SELENOH RPL10 CD79B VPS26A FUBP1 GRK6 IMP4 SURF4 UGCG ARID4B TKT UTRN POLR2L ARF6 ARPC3 BANK1 CTSS CLTB KLF2 DNPH1 TUBA4A CKAP2 HERPUD1 CDC42 TUBA1B DDIT4 SSBP4 LTB LDHA PAK2 SLFN5 WDR83OS ACIN1 HLA-C ATP5F1A FDPS SH3GLB1 NSMCE1 VPREB3 TMOD3 IGL PURA RBMS1 WBP11 TMX4 HLA-B GZMH BRD4 GRN EIF4EBP1 UBE2L6 EIF3H MAGOHB TSPAN13 RASAL3 CD72 PDIA6 PRDX6 TIAL1 PAIP2 CENPM BAZ1B CYTH1 RPL32 SMU1 LAPTM5 TMEM14C NCF4 COPS9 INPP4B EDEM2 RGS13 GUCD1 PRKDC COPE RANBP2 MTLN RPS16 RPS2 PRDX1 SDF2L1 GAB3 SELENOT CD7 ATOX1 BOLA3 SYK CEMIP2 C1QBP STXBP2 SSR4 CDC25B BUB3 GIMAP7 HLA-DOA ARL6IP5 TXNIP HACD4 BRD9 CDK4 HLA-DRB1 SLC25A3 APMAP PAX5 SERP1 RPL27 CBLB CST7 SYNE1 SUB1 HLA-DMB ZNF593 KIAA0040 S100A8 PUM2 PAXX NDUFB10 SNRNP200 UBB MX1 RPS4Y1 RANBP1 NUB1 RPL34 GOLGA7 APEX1 RPL8 OFD1 ATP2B4 RASSF4 AUP1 SLAMF7 CCSER2 ATP5PD BCL7C LRRFIP1 MANF FKBP11 ACTN4 CNOT6L TNFRSF17 SMDT1 RPS29 ZNF217 PRPF40A LYL1 PSAP CCL4 TSPAN3 SYAP1 SEC61B S100A9 RBBP4 IFI27L2 DDX6 UQCRC2 BTG1 CDK11A EMG1 ANKRD13A CDC20 PRMT1 SNX3 SRSF4 RPL21 LRRK2 DIP2A RASSF2 TCF4 OPTN SYPL1 BMP2K COPZ1 RPL29 DUSP22 CXXC5 DNAJC1 CYBB BZW1 RPL23 CSNK1A1 RALGPS2 RBM39 HLA-DPB1 ANXA5 EIF3D BBX MTDH SIGIRR EIF3I TAOK1 PRDM1 IQGAP1 CD3D ITM2A ECH1 KMT2A ABCF1 NCBP3 CYC1 RBM28 SUPT16H MYC RPS15 PSMA4 CHD3 SAMD9L MDH2 FKBP2 RASA2 SNU13 EVI2B SND1 CD40 STK17A SERPINA1 LYRM4 HSPE1 BCLAF1 RPL11 MPEG1 FCER2 TOX MYL6B HPF1 TNRC6C RPS18 SPAG4 PKM PPP6R1 IFITM1 STRBP SAT1 ITM2B SASH3 ATG12 APOL6 CDKN1B CTSW RPL36A CNR2 EFHD2 G3BP2 UVRAG JSRP1 SRSF5 SUPT6H CD37 RPS9 FTH1 NDUFS2 CCT3 MEF2C APLP2 CMC1 HNRNPR CCND2 PTP4A2 RNASE6 MT-ATP8 RPS11 GMDS TRIP11 LAG3 PTPN6 BID ZRANB2 MYH9 MZT2B AKAP13 RAB14 ICAM3 IMPDH2 RGS2 BSG ATP5MC3 C9orf78 KLF3 ITGAL SHMT2 ZFP36L2 RAN ABLIM1 RPS8 GZMB PPP6R2 GOT2 RGS16 GMPPB CPNE3 LAT TMED4 RSF1 USP3 LY96 SPIB CD2 CAB39 SEPTIN1 GNAI2 DECR2 CYFIP2 MFSD1 FGL2 KMT2E MBNL1 HSP90AA1 STX7 CCDC50 FCRL1 LGALS9 FLNA UBE2E2 SPI1 CD68 NUCLEOLIN EMB PARP8 PDLIM1 HLA-DQA1 KLHL42 MARCHF1 SEL1L3 RPLP2 HHEX SCAMP2 BIK CCR7 ARID3A ATP5MC1 DDIT3 MARCHF7 FYN PHF20L1 FADS3 TRAF3IP3 KPNA2 RPL6 PMAIP1 P2RY8 TRMT1 WAC SAR1A TNKS2 WNK1 BLNK YWHAZ TAX1BP1 ETS1 IRF8 NIBAN3 SH3BGRL3 FKBP5 CPVL RPS17 TALDO1 PTMS SLC38A1 YY1 PIP4K2A ZC3H13 CD9 RHOQ LCP2 ERP29 EIF3J CDV3 ATP2B1 PIM2 TRANK1 S100A6 NAGK NCOR2 COX7C LYPLAL1 SEC11C RPS3 C1orf21 CD82 RPS15A RAB31 RPL41 BCAS4 PLAAT3 HNRNPH1 CKAP4 TAF11 PTPRC RNF141 ZC3H15 ST6GAL1 RPLP0 MT-ATP6 TUBB4B GNLY BACH2 DGKZ STAG1 REL RAB27A PPP1R18 HCK RRP7A CNOT1 HAX1 CYBA TAOK3 FNBP4 ADI1 VMP1 CD84 BEX3 POLR2B ATP5PF MNDA TMEM243 ORAI1 RPL19 H1-3 IKZF3 PIK3IP1 WARS1 CD8B BDP1 SLC25A5 SCP2 XPC GZMK JADE2 MACF1 RPL30 DCTN3 NHERF1 MT-ND3 TM9SF3 ZFR RNF19A AAK1 B2M PDAP1 CD83 MT2A GNB3 IFNG CKLF SEPTIN6 TOP2B MRPL51 CYB561A3 ATP6V1G1 ERH RAP1GDS1 SLC25A6 PSMD4 ABHD17A KDM2A FABP5 FMNL1 INSIG1 CNDP2 RUNX3 TMEM50A GIMAP6 ADGRE5 SWAP70 BTN3A1 TES ST6GALNAC4 MAPK1 CKS1B CALCOCO2 PDS5A NPM3 DEF6 PMVK TRIR MZB1 ZFAT SAMHD1 TFDP2 EP300 SORL1 RCSD1 LCK UQCRH POU2F2 ZC3HAV1 MT1F SINHCAF MT-ND5 SP100 PHB2 PEBP1 GNG7 ARPC5 HDIP1 SF3B1 PIK3R1 TNIP2 RPL22L1 RPL4 TGFBR2 CIB1 RPS3A GOLGB1 ZCCHC7 PPID CD6 AKR1A1 POLR1H SKAP2 ATP6V0B PITPNB CBFA2T3 ARL4C ANXA1 RFC1 BAG5 MARCKS ESYT1 FYB1 SPOCK2 EPC1 DYNC1I2 RPL35A SMIM14 RBM25 LUC7L3 ARGLU1 LYST CAT ATP5PO KLRD1 CNN2 DBNL PLEK PRDX4 MRPS35 DSTN JUND GTSF1 OTULIN IL4R WTAP EIF4A2 MIDN AIM2 CCT8 BANF1 PJA2 APBB1IP SMC1A GNL3 SELPLG RPL31 SRGN PPP2R5E SNRPC APOC1 FCGRT NMI FRG1 H2AC20 ACAA2 RPS4X FCRLA ARFGAP3 CD19 SERF2 PYURF S100A13 RPS5 MRPL55 PRKACB SAMD9 BRK1 CD79A BIRC3 BCL11A GSTK1 CNPY3 THEMIS ARHGDIA ATP5MC2 SREK1IP1 PLEKHF2 BRI3BP PLAAT4 SLC2A5 ENO1 RSRC2 PSMB9 TCL1A CACYBP GNG11 PRF1 RORA OGT IRF4 TMED8 MCTS1 LYAR RAC1 S100A4 C1QB ABI3 JAK1 SUN2 COPRS ARL14EP ATF4 HNRNPA1 BTK TAF15 SELENOF CXCR4 NRDC CFD ID2 MYBL1 TPT1 SNRNP25 SMAD2 ECHS1 BCL7A NDUFAF3 RAP1B TNFRSF13C GATM PNRC2 STAC3 BTG2 CAP1 ACTG1 EIF3A RPS10 NCOR1 RAB8B LBR KLHL6 AICDA CDC42SE1 SATB1 TTN ITPR2 UBTF RPS26 SMC5 UQCRC1 LAT2 ARPC5L LY86 ORC6 ODC1 SERPINB9 PRP4K DDX18 CLIC1 ZNF296 USP47 TIMM10 PARP1 TOMM7 CTBP1 CHMP7 HMOX2
Column: 13073_2022_1110_MOESM6_ESM.xlsx-Tc-gene
Caption: We merged the data from all samples with batch correction and thereby obtained 73,89**6**  Additional file 6: Table S4. Top markers of the general clusters

Genes (1424): PSMD13 DENND6B RNF213 YY1 CSTB MTMR14 MRPS33 CD3E LYPLAL1 SPIB CYC1 CORO1A RPL3 COX6B1 HEMGN UBE2S JTB KMT2E ISOC2 SEPTIN6 NOP56 RPS5 MT2A SEM1 CD52 YBX1 HMGN3 PDE5A MRPL21 STARD7 TPST2 CLPTM1L ATP6V1F HNRNPD YDJC DTYMK SAP18 DBF4 DBI KAT6A CLCN3 PSMD4 PA2G4 COPE MRPL51 LSP1 NDUFA1 NANS CYBA BLNK SDCBP PF4 PHB1 SMARCB1 TPX2 FCRL1 GUCY1B1 RPF1 MFAP1 ERP29 LDHB CTSH ELP6 OFD1 ALOX5AP AICDA EIF4A3 SEMA4A C1QA RBCK1 NENF JCHAIN THBS1 HSP90AB1 OTULIN IMPDH2 SMIM10L1 LIMS1 RIPOR2 PDE4D ATP2A3 SERP1 WARS1 TNFRSF1B TMED2 ZFAT CBX5 VAMP8 TRAPPC3 BTG1 FABP5 EIF3E GMDS KLHL6 ACTR10 RGS1 SRP14 PRKCSH VPS25 FKBP11 TRAF7 LCP1 TMEM256 MPEG1 ERLEC1 TP53INP1 MAP4K1 COMMD6 NDUFA6 POLR2H TSC22D3 KARS1 SEC61A1 GSTO1 ADD3 NSMCE1 PRDM15 TIMM10 CHMP2A NDUFV2 OS9 HSPA9 SLAMF7 DSTN BBLN CCDC88A BCKDK SIT1 CCT6A STX7 SH3BGRL2 STAT1 H2AZ2 CNST THEMIS2 ABRACL CKS2 ZCCHC7 GAS2L1 RASGRP2 EIF5 AUP1 ID2 UBXN1 EIF3G ARID5A GLO1 EIF5B ATP5MC1 TIMP1 PDAP1 MT-ATP8 GRSF1 NDUFB7 ATOX1 SP110 RRBP1 VDAC2 ACAA2 TMED10 STAU1 PRDM1 CNDP2 MIEN1 TRIM58 ECI1 S100A6 RNF126 GHITM YWHAB NDUFB9 HLA-E RITA1 LAMP1 SASH3 ACADM FAXDC2 RPL24 VPREB3 RPSA MRPS23 GNG7 MRPS35 OST4 STOML2 ATP5PF LSM3 NFKB1 GDI2 PMVK ANXA2 SDF2L1 CDK4 PCGF5 TAL1 CMIP PLEKHA2 FUOM RRP7A TRIM28 SLIRP DDRGK1 NCK2 PUF60 MTREX RPL30 MRPS11 SCAMP3 FAM120A EIF3F MBNL1 MRPL27 GIMAP7 CAP1 TCP1 CARD19 MTCH2 TPM2 IDH2 NDUFA8 SNRNP25 TXLNA GNG11 DNPEP HADHA MRPL36 VPS29 LMAN1 DAPP1 KLHL42 RNASET2 OSTC PRDX1 NDUFAF8 VMP1 RPS9 CHCHD10 MRPL11 RPS29 CSDE1 MAP4K5 PTCRA ASB8 DCTN5 MDH1 ACP5 MRPL57 PQBP1 IFI6 ITPR2 RPS4X H2AC6 TYMS RAP1B LAMTOR5 GTF3A STAT2 ILF3 HADHB CST7 NUBP2 DERL1 MRPS7 MICU1 ROCK1 PPIA UBE2N PSME1 LTAP1 NOP10 HLA-DRB1 AKR1B1 LSM4 MANF AIP THOC7 COX7A2 IMP4 ACTG1 CD3G MARCHF2 PDHB POLR2F GTF2B FKBP3 ILF2 OXA1L MCM7 CEP350 NUCLEOLIN ARPC3 MYBL2 ETFB APP MCM3AP GABARAPL2 DTX3L GPS1 PPA1 NDUFB2 COX17 SORL1 DUSP2 GRHPR PYCARD ANP32A MTURN SPI1 CCDC50 HINT2 SMOX TESC ATP5F1D BEND2 HDAC7 SLC25A6 MCUR1 SAR1A LRPAP1 SKIL CENPM NELFE ATP5MF TIMM44 STT3B RNH1 S100A10 SLC1A5 PCNA SELP BSG GET3 ERICH1 CISD1 FBP1 ARIH2 FIBP SNRPD2 RAC1 MBD2 TMA7 SGTA FUS LSM5 NFE2 DNAJA1 SNAP47 SEC11C CALR ATP5MC3 IRF7 MDM2 CD37 POP5 GCHFR HDLBP ANXA1 UCP2 PPP2R1A RACK1 SNCA CGGBP1 FAM204A LAT2 DDIT3 EBNA1BP2 FBL RPS11 PPP1CA PAX5 MRPS34 RPL10A TMEM208 NCOR1 TIMMDC1 EIF3I WSB1 CTSZ COA4 PSME2 CHTOP FKBP2 RPL13A HIPK2 TMEM258 TPM4 HACD4 TXNDC11 CEBPZ AFF3 SIVA1 COX7B PPIB GZMK SF3B5 HSPH1 EMG1 NUP210 SPG21 POLE4 SAT1 IRF1 MZT2B SMC1A MDFIC PHB2 KLF3 RAB32 DAAM1 POMP DPP7 EEF2 TMOD3 CD81 S100A13 DNAJC3 PLAAT4 NDUFS2 KRTCAP2 SF3B6 PSMA5 OAZ2 EIF3B RBM38 SERPINB9 PDGFA VMA21 NDUFA5 SNRPB RIT1 SNRPG NDUFV1 CKS1B EIF6 MDH2 AHCY DCTN3 RBPJ SERBP1 SSR4 LY96 GMPPB CTTN NDUFA2 C12orf57 H4C3 SSR3 MT-ATP6 CLTB DKC1 ASAH1 PIP4K2A PNISR RNF114 RPL23A HSPE1 ETF1 FYB1 DDX39A CLU RIOK3 NEXN SNRPB2 MACROH2A1 NDUFA12 CTDSP2 RPL36A USO1 H3C10 USP12 BANF1 BNIP2 NUCB2 EIF3L MRPS18A MPIG6B CLDN5 SRSF7 PECAM1 NUCB1 MKI67 MVD EIF4EBP1 CORO1B POP7 MICOS13 ARL4C TLK1 TSC22D1 SMDT1 NAXE NDUFS8 MRPS12 FXYD5 LLPH SNRPA EIF1B MRPL41 CARS1 UBE2B CENPX HLA-DMB TLN1 SNN RAN SELENOK LSM2 SAMM50 CEMIP2 DPH3 PAFAH1B1 RILPL2 LAGE3 DERL2 SRSF3 BLVRB PKM PPP1CC SUPT16H CLPP MTPN UQCRC1 ELAC2 GBP1 TIMM17B HERPUD1 CLTC PTGES3 NUDC NICOL1 PGLS RGS18 TIMCC SF3B4 LTBP1 COPRS CCND2 OLA1 TPM1 DGKD ATP6V0D1 MNDA AURKAIP1 UCHL5 RPA3 LPXN PPBP ERH RPS18 NDUFC2 UFC1 NDUFA9 RSU1 DDX10 NDUFAB1 BANK1 NIPA2 TMEM160 ZNF593 PPT1 IL16 CCDC85B S100A8 SURF4 HSBP1 KLF2 PTPN6 TOMM20 PSMA4 MRPL47 GORASP2 TXN CD9 PRDX3 HLA-DMA TUBA1B CD72 SQSTM1 NCKAP1L RFTN1 UTP11 ABI1 C1orf162 GIMAP4 CDC25B PIP4P2 GRN GRINA CHCHD2 CCT4 NDUFB5 PFKL MFSD1 POLDIP2 SPCS2 MTHFD2 RHOH NCOA4 TAP1 IMP3 TMEM140 CENPU DNAJC15 ATP5MG SSX2IP TIMM17A SNRPF RTCB CAPZA2 ATP5F1B CLEC1B MRPL40 TSPO STIP1 MFAP3L SBNO1 TPD52L2 BCL3 CD3D LYAR PTPN1 NRGN COX8A ZFAND6 APOE TREML1 AP3D1 DCUN1D5 NOC2L NCOR2 BIK AIF1 RUFY1 PSMD8 DDX41 RER1 TRAPPC2L YARS1 LDHA H1-2 AMD1 RPS10 RAB11A ASAP1 BID DDX54 TFDP1 RBM17 VPS28 BASP1 RPL7 TKT IFT57 GNAZ PPM1G SSRP1 CDKN1A NOP58 GPATCH4 RNF187 ITGB2 RBM8A DTNBP1 GNAI2 MRPL16 CYBC1 NHP2 PGK1 APEX1 CEBPD BCAS4 PAXX HSP90B1 RNASEH2C PDIA3 ORMDL2 TXN2 ISG15 GSTP1 LAPTM5 VCP TMBIM6 ARLN ARL3 CHD4 MYH9 ANAPC5 APMAP ASB2 PRDX5 EBF1 BST2 MORF4L2 EXOSC1 ABI3 RPN2 HSPA8 NDUFAF2 NDUFS6 METAP2 DDT SESN1 NUSAP1 MRPS6 FNBP1 CISD2 VNN2 MTDH EI24 H3-3B CLSTN1 EDEM2 CEBPB MACF1 AIFM1 IGL VCL THOC2 LAMTOR2 DECR2 HLA-DPA1 PPP1R12A ITGAE MYL9 MCRIP2 EIF2S2 DTX1 ZNF24 GNAQ USP5 ARPC2 ZNF106 SCN1B RTRAF PRKAR2B ACRBP MRPL20 SMS MYLK ARF4 CAPN1 GNG5 SNRNP70 PLEKHO1 SUCLG1 MAD2L2 C1QBP KLF9 BUD31 MT1X HNRNPA1 CD63 C19orf53 COX5A ATP5PD ARL6IP4 PDIA2 PHPT1 CYB561A3 GUK1 PREB TIMM50 SELENOM PDCD5 CCT3 ADA DUT LYL1 ACADVL PFDN5 SNX17 EIF4H HSD17B10 MRPS18C MYL12A VASP BRI3BP XBP1 RRP1 ATG101 SLA CLEC2B ACTN1 SRSF9 PDIA6 NARS1 GRAP2 BIN2 ECH1 TDG ANO6 MRPL52 NME1 COPZ1 PSMB9 EPRS1 SNF8 KIF2A DNPH1 NDUFB1 TUBA4A EIF4G1 ELOB ODC1 CCL5 CFAP298 SNX3 GZMH CINP RAE1 ITM2B UBL5 NDUFA3 TACC3 MCTS1 P4HB GOT2 IFITM3 HNRNPF SAFB CNN2 PNRC1 DESI2 RPS4Y1 SELL MPHOSPH8 PRDX2 STON2 PSMB7 PLAAT3 TRAPPC6A PDIA4 PLBD1 ACTG2 GSDMD RPL6 RPS24 CYRIB SPCS3 NUDT22 POLR2J UBE2M RPS2 EFHD2 RARS1 GANAB TYMP TMCO1 COASY CD83 SLC25A3 S100A11 EIF3H IQGAP2 NTMT1 CRELD2 PRDX4 TUBB1 TALDO1 MRPL55 UQCR10 MMD ENY2 CCNB1 RPS6KA1 TUFM RPL27A CCT5 DAB2 RPL41 SRI TTN CD74 TMSB4X CCDC69 BBX DYNLT1 IMMT UBL7 CDKN2D SEC61B CCL4 S100A4 TNFSF10 CCT8 RPLP0 IFI35 PAIP2 PSMB8 BICD2 EPSTI1 MCM3 PSMD12 APOC1 MRPL24 PDHA1 APOBEC3G DYNLL1 RANBP1 UBB CDC20 CCDC124 DDX1 SKA2 MRPL54 FGL2 ROMO1 RP9 NKG7 SPCS1 UQCRH FERMT3 ZNHIT1 DARS1 THYN1 CDV3 TMED9 TMEM219 RPS23 ASPM SMC4 HAX1 AKR1A1 NCF1 GM2A SELENOS PRELID1 REXO2 RPL39 SRM TRMT112 SLC2A3 EMC6 LMAN2 TRAP1 ST14 TAGLN2 MAP3K7CL IP6K2 MRPS15 MRPL15 STOM EDF1 RPS27L MMRN1 TUBB RPL27 GBP2 PPP1R14B UQCRQ SLC25A11 SMIM15 NINJ1 ATP5PB HNRNPC SKAP2 MIB2 TOMM40 SND1 PRMT1 H2BC11 SAE1 CARD16 SDHC ATXN10 CD2 GRPEL1 GZMA HLA-A BRK1 EIF1AY FAM162A MRPS16 PTTG1 LYZ PSMD14 NMI HSPD1 POLR2K ATP5F1C CANX COPS6 MRPL44 COPS9 HLA-DRB5 POLR2I TRMT2A POP4 TXNIP ATP5IF1 MAP2K3 HMGB2 COA6 CCT2 CKLF XRCC6 NOB1 RAB27B CAMK2D H2AZ1 VAMP5 WDR43 ORC6 MRPL37 MAP2K2 EEF1A1 ARHGAP30 CHCHD1 DDX21 COX6C PCNT HSPA5 MRPL18 MYL6B HELLS PSMB1 SEC11A SLC25A5 CACYBP ITGB1 NPM3 AHSA1 UBA1 RPL32 NDUFC1 DCPS SMC2 RNF7 ATP6V0B LGALS1 ACSF3 LAP3 CENPF PMPCB DUSP22 JPT1 RPL4 GYPC POU2F2 NPM1 TIMM13 ANXA5 HLA-DQB1 PDZK1IP1 RPL21 RAB29 CYCS ADAR TRABD SF3A1 ROCK2 C1QB SYNE2 VPS35 ECHS1 EMC7 GATM ATP5F1E GADD45B EIF3A CSK JSRP1 FRMD4B HSP90AA1 RPL35 CD38 PIM1 SCYL1 CIB1 JOSD2 ELF1 NHERF1 CCDC12 MT-ND2 SMIM20 CCDC167 MGAT1 COX5B RUNX1 DERL3 EIF2AK2 PSMB10 FADS3 LGALS9 F13A1 MRPS5 PES1 PIM2 NT5C3A PGRMC1 ATP5F1A MGLL PEBP1 PSMB6 CNP MRPL4 DNAJC1 ST6GALNAC4 EPB41 HNRNPM NDUFA11 SOD1 BOLA3 GAPDH STAT6 TPI1 HHEX TATDN1 S100A9 SLX9 METTL26 YWHAZ TSLIG1 SEC61G BOP1 SELENOH UTRN IPO5 ATP5ME RPL22L1 EIF5A NAGK PSMC2 RNF181 ENO1 CELF2 DDB1 RSL24D1 RYBP HCLS1 EIF4A1 EIF3M SNAP29 RUBCNL PLEK ATP5PO PCMTD1 NUDT1 NUTF2 MCM5 PSMB3 EIF3K TIMM8B IFITM1 TMEM147 UQCRFS1 PRPF31 ELL2 MRPL14 TBCA FDPS LGALS3 TRIAP1 IFRD2 EIF4A2 RPS26 PCNP PARP14 CD27 PDXK CA2 NDUFB8 BTF3 RPL10 CD79B MT-ND5 RPS27 PCBP2 KIF20B MRPL22 SSBP1 SNRPC TPT1 HLA-DPB1 ATP5MC2 USP16 POLD2 RRM1 TYROBP HMGA1 SRP72 EIF2AK1 DCAF13 URM1 MAP3K1 IRF4 LAPTM4A PABPC4 EZH2 CD22 GADD45A SNRPE WDR1 GYG1 PPM1A SMARCC1 NDUFB6 ARRB2 LGALSL PSMB4 PFDN2 GFUS POLR2L PTGES2 RUVBL2 HSF1 DNAJC7 AP3S1 TPM3 RAP2B RNF11 UBE2I RPL17 DUSP1 CORO1C MRPL3 ZCRB1 KPNA2 SHMT2 UBE2L6 SLC25A39 CCT7 LST1 SLC40A1 DDOST ADRM1 PRR13 B4GALT3 EMD TOX RNPS1 ITGA2B CMSS1 VIM MX1 SERF2 IER2 CARHSP1 TOMM22 RAD23A CUEDC2 PSMA7 BLOC1S1 TOP2A UBE2G1 TMEM40 MRPL23 DAD1 HMGN2 SYTL4 SPARC RGS13 MAP1LC3B TNFRSF17 FTL YEATS4 GNL3 MAT2A TMSB10 PTPN7 SH3BGRL3 HCST GTF2E2 RAC2 FAM174C NRDC APEH NAA20 LAMTOR4 SNRPA1 RASSF2 WASF2 COMMD8 PAICS BIRC5 SNRPD1 PARP1 CD99 STXBP2 RPS19 CHCHD5 EBP ENDOD1 IGF2BP3 DYNC1H1 RPA1 MPP1 HNRNPAB PPP4C RPL31 TGFB1 SMARCA5 RALGPS2 CCNC GADD45GIP1 PDLIM1 CD19 MPV17 LIMA1 RPL14 PFDN6 BZW2 NONO DCTPP1 PSAP RTN4 SMAP2 SSR2 TCF4 ZBTB20 RGS10 MLF2 PTRHD1 APOD RPL36AL MTSS1 ANAPC11 UQCRC2 MRPS18B MT-ND1 NDUFB11 EWSR1 RPS28 PSMA3 SLC2A5 ATP1B3 NUDT5 MCL1 ANP32E RPL36 BAG1 C1orf122 VDAC1 LRBA ATF5 CCND3 SMIM5 LSM6 PTPN12 FCER2 PSTPIP2 GTSF1 PSMB2 ST13 SRSF2 PSMD1 BTG3 TECR ME2 ARPC5L YWHAH MZT2A ARHGAP18 SET SEPTIN7 SNU13 JARID2 GZMB RPP25L ARHGAP6 PSMC3 DENND2D CMTM5 FLNA ZC3H15 CD2BP2 SUPT4H1 ATIC AKIRIN1 MRPS10 EIF2S1 OXCT1 NDUFS3 MARCHF1 MZB1 COX20 ESD COTL1 RASSF6 ATP5MK NAP1L1 SPAG4 MRPS21 IKZF3 CNPY2 EIF3D LETMD1 HCK CAVIN2 MPG ITPA EIF4G2 CSNK2B PFN1 COXFA4 FCGRT FTSJ3 BUB3 CTSS GP9 AKAP19 PPP1R7 CDK2AP2 PSMC5 SRP68 ATG3 DNMT1 ANXA11 BTG2 FARSB RGS16 SAMD9L EIF2B1 CDK6 MIF CTSA MLEC LAT PLEKHF2 UQCR11 SRSF11 GMPR UBE2H TXNDC17
Column: 13073_2022_1110_MOESM6_ESM.xlsx-PLT-gene
Caption: We merged the data from all samples with batch correction and thereby obtained 73,89**6**  Additional file 6: Table S4. Top markers of the general clusters

Genes (1219): ACTN4 DDR1 TNFRSF21 ARHGAP21 EMD COBL MRPS21 HEBP2 GBP2 APBB1IP VPS28 SNX17 RPL36AL LSM1 MYL12A JSRP1 HIKESHI SPOCK2 RNASET2 GMDS KLK6 TMCC3 PSAP NFASC CD180 RPS8 DNAJC6 UBL7 VPREB3 GPSM3 RGS10 H3-3A H3-3B HDIP1 TUFM SERPING1 ITGB8 NCBP2AS2 PCNP VWA1 SNRPC FRMD4B HMGN1 NME1 FMNL2 FSCN1 GLDN RPS2 CDH2 RPL24 EEF1A1 DOCK8 RPL12 TSPO SRSF9 SASH1 GPR155 OST4 PIEZO2 CLMN DENND6B RPL8 LTN1 HAPLN2 ZFP36L2 TUBB2B KCND3 SELENOP TMEM243 TF RNF130 JAM3 LAMTOR4 RPS10 ZBTB20 ATP6V0E1 MRPS10 CNP LAT2 GMFG TTYH2 GATM FAM107B RNASE1 MAP2K3 POP5 BANK1 TNFRSF17 PPP1R14A TRABD GALNT7 PSMD4 HSPA2 IRF8 SNRPB2 SMIM20 UBB ATP9A NCKAP1L USP31 SIVA1 CYBB KLF2 LANCL1 RPL37A TRIM38 ATP1B1 FCGRT CFL2 CDK2AP2 NPM1 WNK1 ABCA2 RERE ITPKB RPL35A HLA-F DRAP1 DUSP2 FUT8 PRMT2 FCMR RPL39 MYO10 CNTNAP4 PLEKHH1 SLCO1A2 GSN RPL7A GPR65 SLC12A2 CCDC88A FNTB AGO3 NDUFS8 CCT7 PSMC5 TIMM17B SNX3 RASSF5 CALCOCO2 BCAS1 TNKS LSM14A RPL5 PNRC1 HNRNPA1 BTN3A3 RPL13A PDIA6 XBP1 GLIPR1 CCDC69 UBA52 DPM3 CD19 CRELD2 RPS24 ERH ST18 FKBP11 ATP2B1 ABRACL DEF6 S100B R3HDM4 ZNF652 PHLDA3 SPARC ACAP1 ERBIN TRAPPC6A CYCS MAP4K4 SFT2D2 SNX5 NFAT5 RASSF2 RHOU JAGN1 TPPP GSTP1 CD79B IFIT1 KIDINS220 MXI1 MGAT2 PEAK1 COMMD6 CRYBG3 DOCK10 MOBP AKAP11 TPM3 CYBA MDH2 ZFHX4 MED10 GOLIM4 MEF2C PIM3 C1QA UQCRFS1 EDIL3 MYO6 PHLDB1 EIF4EBP2 SIPA1 SERPINI1 RSAD2 PARP1 S100A13 INPP5F TTLL7 CD44 IFIT2 ATP5MF TMSB10 TRA2B HTRA1 SEL1L3 RPS29 LYZ TRADD JCHAIN EFHD1 SEMA6A PIM2 CD37 OLIG1 YBX1 PMP22 NOD2 SYNE2 RPS27A SPAG9 TMED9 PTPRF TMEM140 CMTM5 GYPC RPN2 SNRPD2 PLEK ZSWIM6 ARPC3 AKNA PGLS MAF1 WDFY3 MRPL54 UQCR11 NRBP2 EXOSC1 WDR83OS SCNM1 HLA-DRB1 RPS5 PPP1R18 ITPRID2 ZMYND8 EIF3F SSRP1 TUBA1A ZNF708 MYRF DPM1 SF3B6 ARL6IP4 SAP18 SELL PQBP1 SLC31A2 MZT2A ASAP1 NCAM2 UTRN PPP1R12B ARHGAP25 RASAL3 EIF3D RPL31 TOMM7 TPI1 IGL CPEB4 KIF13B GIMAP4 DYNC1LI2 ANKH RTKN TANC1 RESF1 IRF1 ABLIM1 AIF1L RNF13 PLAC8 IRAG2 C1QBP CTSS EIF3H XRCC6 FOS MRPL34 MORF4L1 VIM RYBP TMEM256 NUAK1 MARCHF1 SYNJ2 SEC61B HMGB2 SMAP2 SPOCK1 CCNDBP1 STK17A SECISBP2L NACA MT-ND2 RPL30 DERL3 CYFIP2 MT-ATP8 TPT1 P2RY8 AP2S1 SESTD1 ENPP2 NEO1 RHOH FRYL PTPN13 PLXNB1 NOA1 LDHB DHCR24 KLF9 SELENOW EIF2A TSTD1 CDC42BPA PPP4C GTSF1 MAN2A1 SSR2 CTNNA1 SSR3 RUNX3 SMIM19 SCARB2 YPEL2 STMN1 FDPS NOVA1 DIAPH1 SCD ST6GAL1 MAP7 NTM LSM7 NDRG1 CNOT6L LIFR GCHFR KIF3A TGFB1 HLA-DQA1 RPL10 IKZF1 IFIT3 RPL10A MS4A1 EIF3E RPL9 NACC2 SIK3 RAB11FIP1 RPS12 VEZF1 COTL1 FGFR2 TYMP ARHGDIB RPLP0 NKTR TMEM87A CD3E PADI2 INPP1 TRAF5 RALGDS CEP97 LDHA MDK FADS1 GFUS APP CAPZB RPL19 PTMA RNASE6 IL7R MINK1 NDUFA9 UBE2D2 KIAA0232 MZT2B NSMCE1 ORAI2 SUSD3 MTPN RPS3 RACK1 CSK CADM2 TXNDC11 LRP2 PDK4 MEGF9 UBE2N PLP1 GBP1 RTN4 NAV1 VPS13C FAU BASP1 EAPP ELL2 SERF2 PA2G4 ATP5MJ CLEC2B SLC22A17 ALOX5AP DYNLL2 ALKBH7 NUBP2 FXYD5 RNF213 CSNK2B MKLN1 EIF1AY DST HINT1 SNRPA DERL2 HIP1 FTH1 CNPY3 PLBD1 CYB561A3 TRMT1 PARP9 LRRC8B SRSF5 HCN2 KIF5C ANKIB1 LAMP2 CHCHD2 GDI1 DDX17 HLA-DRB5 RPL41 CD48 LMO4 PCDH9 EEF1B2 AIP SUN2 APOL6 SINHCAF RPS13 ARRDC2 UFC1 RPS9 CPEB2 GPRC5B HSD17B11 PHYHIPL MRPL11 SLC25A3 HSP90AA1 TRIR RASGRP2 P4HB NGLY1 HLA-DPA1 ANK2 CNBP YWHAE ARFGEF3 CTSL SEMA4B SP140 SRPRA CA2 TNFRSF13C RPS4X LSM3 DCK TRPS1 CIB1 HLA-DOB ELMO1 PTPRK SMDT1 CTTN ARID5A IMP3 ITGB7 CWC27 BTG2 RPS21 IFT57 AKAP13 PTPRD BTN3A1 OSBPL1A OXA1L DDX54 TCL1A SWAP70 CAMK2N1 PABPC1 BAZ2B AIM2 IL16 BST2 POLR3GL TRMT112 SPP1 PTPRC SLC25A13 TSC22D3 RPL6 IFI27 TLE4 RPS28 PIP4K2A ITGAV LMAN2 EEIG1 PHB2 KRTCAP2 PLCL1 HLA-DRA UCP2 IFI6 TESK2 RPL4 EPB41L2 SELENOT GIPC1 LPGAT1 EMP3 MSN MYO5A PDIA4 ARPC2 DIP2A KIF1A ATP10B PLEKHF2 NECAB1 HNRNPDL APOE UCHL1 DPYSL2 RRBP1 ATP8A1 KCTD3 BTG1 ELF1 EMG1 MCUB RPS15 SUPT4H1 CD52 MEST ENDOD1 CDK6 TLE5 CNTN2 TRIM22 PYCARD CLIC1 BIN2 RPL18 COX8A EIF3G AKAP6 MAPK8IP3 FBP1 S100A6 PWP1 FEZ1 EPB41 SF3B5 SRSF8 DDX5 ISCU CD63 PMVK APBB2 HEPN1 SDAD1 HIPK2 RPL23 CARD16 CD99 RPS20 ISG20 RFTN1 MBP PTK2 GAB1 RPS27 CDK18 RPLP1 ATP5MG KCNMB4 SEC11C DNAJC4 S1PR4 PRR13 ADA UBA6 CBR1 SYK SDF2L1 ARL8A MRPL18 PHACTR3 NICOL1 LST1 RALGPS2 CLASP2 MANF EDF1 HLA-E FAR1 ZDHHC20 DIP2B OCIAD2 MZB1 ECH1 GTF3A SNU13 CST7 ZMAT2 SPTBN1 CRYAB POLR1H IFI44L ANXA11 RPL18A VAMP3 CDKN1C YDJC ICAM2 TNFAIP8 PPP1R2 SCD5 RPS3A LY86 CHTF8 UQCRC2 ZFYVE16 RAB11A IL1RAPL1 ZFAND5 MYL6 POU2F2 EIF4A2 SEMA4D CYTIP SPATA6 MTMR14 RFFL CDKN2D UBE2J1 NACAD CD69 RASSF4 AMD1 REL SLC25A6 CCNI CCDC152 TES ERP29 SLC7A14 RPL28 ITGA4 COX4I1 CDC42EP3 PPP2R2B GPCPD1 MT2A ZCCHC24 RPS6KA5 ABT1 DGCR6L MAP3K1 KIF20B SOX2 CMPK1 PEX5L ELOVL1 DAAM2 TARS3 ITGB2 EXOC1 CD74 CD2 MRPS12 RPL17 PRDX4 ARAP2 ADAMTS4 MYLK GRK6 PLEKHB1 HHIP MAP1B AFDN ABCA1 SIGIRR RTN3 S100A1 HLA-DPB1 DOCK1 RILPL2 NMT1 TMEM156 TUBA4A FAM162A PTPN6 MAT2A FAM171A1 YBX3 NDUFB8 VAMP8 TMEM154 RPS25 BTK MAPK8IP1 RAC2 PRDX6 TSPAN5 IK SEC11A TMSB4X SYTL1 CCND3 LARP6 LYL1 APLP1 CD9 MBNL2 SLC22A23 TCF4 DAD1 BCL6 IFITM3 ZKSCAN1 PSMB4 BTF3 TNFRSF1B VXN SHTN1 MAL RGL1 TRAF3IP3 S100A11 ZMAT1 SEC62 DRAM2 ATXN1 POGZ STMN4 RPSA RETREG1 PPP1CA PLAAT4 FBXO32 ISG15 PIK3IP1 CORO1A GPR183 GPR37 SERINC1 PBXIP1 MAT2B ERMN SERP1 NDUFA11 EVI2B RGS19 MRPL23 AGTPBP1 INPP5D ST6GALNAC4 CCSAP PTGDS AGPAT4 MPLKIP PET100 ATRAID EIF3M MRPL10 ANKRD36C MOG PREX1 MICAL3 SIT1 PDLIM1 OS9 SELENOH ATP6V1G1 LIMCH1 NKX6-2 PDIA2 PACS2 SGCB PNISR LRP4 LSP1 IMP4 SORT1 LGALS3BP MVB12B NHP2 FAM177A1 PFN1 CCDC85B RAPGEF5 KIAA0040 RPL3 MYC HCK ATP5F1D ATP11A HDAC1 SLCO3A1 BACE1 ANAPC16 LAPTM5 TLN1 RNF220 MAPT RPL36 ARHGAP45 CELF2 ARLN RDX SGK1 S100A10 RAP1B RPL38 CDH19 LTA4H MTCH1 EEF2 ANK3 MTUS1 RCSD1 HLA-DQA2 EIF2AK2 SYNM UQCRH RPS18 CCT5 EIF3L SCRN1 DGUOK C1orf162 LTB SHMT2 GBP3 ADRM1 ATP5F1C ATP5PB ALCAM CTSH B2M RPS17 OSBPL10 TAOK1 SSR4 RPS11 APOD CXCR4 SNRPE CARNS1 MAP4K5 DECR2 EAF2 HCLS1 RIGI PNRC2 RAN PNOC BIK ANLN CD72 RPS7 RPL35 RNF126 RANBP1 YPEL3 MYO1E CD40 CASP4 RTRAF CD53 GNG7 QKI HAX1 ELAVL3 COX5A MAP3K7CL DICER1 DDOST RPL36A VASP RPL7 RIPOR2 GBP4 PGRMC1 ADIPOR2 LPAR1 GNG11 ZYX DYNC1H1 RPS16 ACTG2 PCDH17 JTB SLC23A2 IER2 NT5C3A KRT10 DENND5A STK17B HMGB1 S100A4 TAP1 REEP3 ADH5 BCAS4 RPS26 AGO2 RPS23 ZDHHC14 COL18A1 APRT AFF4 RPL21 NFIC UQCRC1 RPLP2 HLA-DMB FBL SLC24A2 SLF2 TJP1 PAXBP1 PGK1 NCOR2 SPATS2L UGT8 CPNE1 DLG1 PTN CCR7 MFAP3L RPS19 ORAI1 BPNT2 ACSL3 MAP1A WARS1 FCRLA RUFY1 OTUD7B RPS4Y1 APOL2 KMT2C NOSIP SEPTIN6 SRGN SUB1 RPL26 SLAIN1 IFIH1 TNRC6C EIF3K VMP1 MAG KIF1B ENO1 ISOC2 CKLF PRRC2B RNASEH2B DLG2 PROX1 ETS1 CEP170 SEPTIN4 AFF1 BIRC3 APEX1 AMER2 SYT11 SDHC SH3BGRL3 H1-2 IGBP1 YPEL5 BLK BLOC1S2 IMPDH2 CLEC2D SKAP1 PARP14 NCOA7 HLA-DMA PLP2 CD79A ATP5PO SEPTIN1 PXK COPE PRDX2 DDIT4 CMC1 HEPACAM SARAF RPL11 TAGLN2 DSEL MPC2 MT3 CD83 MOB3B NDUFS2 DNM3 RAB40B HLA-DQB1 DIP2C RPL34 BRK1 JAK1 CXCL9 TUBB4A VDAC3 ZFP36L1 UXT SURF1 NOP53 TECPR2 HHEX SPI1 ILF2 RSL24D1 OSTC SYF2 FNIP2 PKM C12orf57 MYL12B SH2B2 NCF1 PRDM1 EEF1D LCP1 STAT1 LAP3 XPO6 RPL37 PDCD4 FLNA ACP5 MACF1 EMB CYC1 USP3 PRUNE2 SPCS1 ICAM3 CLU GPM6B PRDX5 RPL13 SELENOF SPOCK3 HERPUD1 SLC25A5 C1orf198 RPS14 ACBD5 RPL23A SEPTIN7 PPIB CD27 HSD17B10 HCST LYAR DLC1 ARHGAP23 TMA7 GNAQ ST3GAL5 RPS6KC1 ATP5F1B TIMP2 CCM2 NAP1L1 CCDC91 RPL27A SPART OAZ1 TIPARP BLTP1 NUDT22 ARRB2 FTL DUSP22 CNOT2 ZDHHC9 EZR MARCKSL1 RRP7A UQCRB RHOB BBLN RPL32 SNRPN AMOTL2 TRIM2 EIF6 TULP4 SLC38A1 RPL14 STX5 STX7 GLUL CNDP1 MRPS35 ATP5F1A RPS15A RSL1D1 ATP5MC2 SIRT2 TBCA SLC44A1 ATP6V0A1 ARF6 DAPP1 STK10 C11orf58 CD47 CNN2 USP54 CDC42 TMEM144 CDC42BPB TXN2 STXBP2 TAGAP HACD4 SLC6A6 RPS6 VSIR TXNIP MTURN PLCG2 GAS7 NUCB2 STAT2 PCDH10 MAGOH BHLHE41 GJB1 CTSA PEA15 SNX2 ANKRD18A TOB2 ARHGAP15 UBXN1 RPL29 LRRFIP1 RPL22 WAS INSR TMTC4 TMTC2 WSB1 NXPE3 PFDN5 NCAM1 BRMS1 PSMB1 ARF4 NUPR1 RPL27 GHITM CAPG ID2 LMTK1 PRNP EBF1
Column: 13073_2022_1110_MOESM6_ESM.xlsx-oligo-gene
Caption: We merged the data from all samples with batch correction and thereby obtained 73,89**6**  Additional file 6: Table S4. Top markers of the general clusters

Paper: PMC9509601 (part 3 of 7)
